Gene lists read by software from the paper's tables and supplementary files (Rummagene). Names were converted to human gene symbols, whatever the organism studied; row order is not kept.

Genes (11): ACTG1, ATP5PD, CLIC1, EEF1A1, EEF2, GOT1, P4HB, PGK1, RAN, TPI1, VDAC1
Column: ijms-21-07500.nxml--Protein_ID
Caption: A2780cisR cell lines alternatively as a reference, and are illustrated in Table 10 and **Table 11**  Functional classification of the proteins that are differentially expressed in the A2780cisR cell line compared to the A2780 cell line due to treatment using the A2780cisR cell line as referenceP4HBAPG2TPIATP5HGOT1VDAC1KPYMACTGVINCEF1A1EF2hnRNP A2/B1PGK1CLIC1RANPSA7

Paper: PMC7589098
